Paper: PMC11979283
Gene lists read by software from the paper's tables and supplementary files (Rummagene). Names were converted to human gene symbols, whatever the organism studied; row order is not kept.

Column: fimmu-16-1569591.nxml-Table_1-Gene
Genes (73): ADAMTSL3 ADAP2 ADGRL2 AFF2 AIF1 AOAH ARHGAP15 ATP1A1 BTK C3AR1 CD34 CD4 CD53 CD84 CD86 CORO1A CTSS CYBB CYTH4 DOCK2 EGFLAM FBN2 FCER1G FLI1 GJC1 GPR65 GUCY1B1 HAVCR2 HCK HNMT IRAG2 ITGAM KCNK3 KL LAIR1 LAPTM5 LCP2 MEF2C MILR1 MS4A14 MYO1F NCKAP1L OLFML2B PCDHB14 PIK3CG PLCG1 PLEK PLSCR4 PRKCB PTPRC RASSF4 SAMHD1 SEC14L1 SH3BGRL SLC23A2 SLC7A7 SPTAN1 SYK TBXAS1 TCF4 TFEC THSD4 TLR1 TLR4 TLR7 TLR8 TMEM139 TMEM204 TMSB4X TNFSF8 TRPS1 TYROBP ZMYND11
